Gene lists read by software from the paper's tables and supplementary files (Rummagene). Names were converted to human gene symbols, whatever the organism studied; row order is not kept.

Genes (22): AMY2A, CA9, CD38, CD4, CD44, CD68, CD99, DYNLL1, FOXP3, GCG, IAPP, KRT19, MPO, PCSK2, PDX1, PECAM1, PPY, PTPRN, SLC2A1, SMN1, SST, SYP
Column: v1.xml-Table_1-Compartment

Paper: PMC6821395
